Paper: PMC10939962
Source: Rummagene, which extracts columns of genes from supplementary tables. Genes are given as human symbols even where the study used another organism, and not in the table's order.

Column: v319.xml-Table_1-Gene_Name
Genes (50): ADAMTS8 ANTXR2 AOC1 ARSF C1QBP CD163 CFHR3 CLPSL2 COL4A3 COL4A4 COL7A1 CRLF1 CST1 CXCL17 DEFA3 DEFA6 EDN2 ENTPD6 GDF5 GH1 GUCA2A HAPLN1 ITLN2 KLK12 KLK3 LAMC1 LEFTY1 LILRA2 LILRB1 LOXL1 LY6G5C MDK MSMB MXRA5 NPPC NPW OLR1 PM20D1 PROS1 PTEN RLN3 SIGLEC1 SMPDL3B SSC4D TECTB THPO TNFSF12 TNFSF13 WFDC10B XCL2
